Paper: PMC5672799
Source: Rummagene, which extracts columns of genes from supplementary tables. Genes are given as human symbols even where the study used another organism, and not in the table's order.

Column: v1.xml-Table_1-AMPK_Target
Genes (25): H2BC21 FOXO3 TSC2 PFKFB3 IRS1 PFKFB2 GBF1 ULK1 HMGCR HNF4A EP300 CLIP1 AMOTL1 YAP1 CREB1 SREBF1 PIK3C3 PAK2 AKAP1 SIRT1 RPTOR TBC1D1 BRAF MFF PPP1R12C
